Paper: PMC2780648
Gene lists read by software from the paper's tables and supplementary files (Rummagene). Names were converted to human gene symbols, whatever the organism studied; row order is not kept.

Column: 776_2006_Article_1037.nxml--Gene
Caption: been identified that predispose the affected individual to malignant bone tumors, typically osteosarcoma (Table **2**)  Syndromes associated with bone sarcomasBLMRB1MultipleRECQL4TP53WRNPTHR1eXT1EXT2
Genes (7): BLM, EXT2, PTH1R, RB1, RECQL4, TP53, WRN
